Gene lists read by software from the paper's tables and supplementary files (Rummagene). Names were converted to human gene symbols, whatever the organism studied; row order is not kept.

Genes (23): ABL1, CCNA2, CCND2, CTBP2, DDIT3, FGF19, GSTM1, IFNG, IGF2, IL1B, ITGA2, JAG1, JAG2, MAP2K6, MMP1, PFN2, PPID, RPS27A, SQSTM1, TANK, TNFRSF1B, TUBB2A, VDAC1
Column: zcae008_supplemental_file.pdf-2-GNA11

Genes (23): ACVR2B, ADRM1, ANG, ATP5PD, CHRM3, COX7B, FLNA, GPX2, HCLS1, MME, NFATC1, OPTN, PSMC2, PSMD13, RPS6KA3, SDHD, SEPTIN5, SLC39A14, SNCA, SOD1, TGFA, TRAF6, VAV3
Column: zcae008_supplemental_file.pdf-3-RASSF1

Genes (23): ACTN1, ARPC1B, BATF, BNIP3, BTK, CAPNS1, CCL20, COL4A1, CUL2, EGLN1, EPAS1, GNG11, GNG12, IL7R, LAMB1, LAMC2, PLD1, PTPRC, SUMO1, TJP1, UBA7, WAS, ZFYVE1
Column: zcae008_supplemental_file.pdf-4-TRAP1

Genes (23): CLDN1, CLDN4, CLDN6, CTLA4, CXCL10, CXCL11, CXCL5, FOSL2, HSPA4, ICAM1, IFIT1, ISG15, ITGAM, JUND, MAP3K8, MAPK6, MAVS, MIB1, MMP13, MMP3, MUC5B, MX1, MYO1B
Column: zcae008_supplemental_file.pdf-5-CCL3

Genes (23): AFP, CCN2, CD63, COL1A2, CYP21A2, DCN, HSPB2, ID3, ITGB5, KLF4, LATS1, LUM, NOS3, P2RX7, PAK2, PAK4, PAX6, PDCD1, PPP1R12A, RPSA, SIRPA, SYK, TXNIP
Column: zcae008_supplemental_file.pdf-6-MYO5C

Paper: PMC10894039
